Gene lists read by software from the paper's tables and supplementary files (Rummagene). Names were converted to human gene symbols, whatever the organism studied; row order is not kept.

Genes (191): ACVRL1, ADAM28, ADGRE2, ADGRG3, ALCAM, APLP2, ARHGAP18, ARHGEF3, ARL6IP5, ASGR1, ATP6AP1, ATP6V0C, ATP6V1C1, ATXN1, B3GNT8, BST1, C1QA, C1QB, C3AR1, C5AR1, CAMP, CCL20, CCL24, CCL5, CCNA1, CCRL2, CD55, CD68, CEACAM1, CFLAR, CLEC12A, CLEC4A, CLEC4E, CMTM1, CNGA1, CNR2, COTL1, CREG1, CTSD, DAPP1, DENND4C, DLL1, DMXL2, DNAJB5, DPEP2, DPYD, DYSF, EGR2, EPHB2, EXT1, FCHO2, FEZ1, FFAR1, FKBP15, FMN1, FOLR2, FRAT1, FURIN, GIMAP8, GPRC5C, GPX4, GSAP, HAVCR2, HGSNAT, ICAM1, ID1, IFI30, IFIT2, IFIT3, IL10RA, IL1RN, IL3RA, IL6R, IL6ST, ITPR1, IZUMO4, JAK2, JAML, KIF25, KIFC3, KLF4, KLF6, LILRB5, LYN, LYZ, M1AP, MAF, MBOAT7, MCTP1, MEGF9, MGAT1, MGAT4A, MKNK1, MMP1, MMP8, MNDA, MOB3A, MPO, MPPE1, MPZ, MX1, MXD1, MYL11, NABP1, NACC2, NAPSA, NCF2, NFE2, NLRP3, NPL, NRG1, NUDT16, NUP214, OLFML2B, OLFML3, PEAK1, PELI1, PIM1, PLB1, PLBD2, PLEC, PLTP, PLXDC2, PNOC, PPIC, PRMT2, PTPN12, PTPRC, PTPRE, PTPRJ, PTPRM, RBM47, REL, RGCC, RGS1, RGS18, RNF144B, RNF24, S100A6, SAMSN1, SELPLG, SERPINB6, SERPINH1, SERTAD3, SH3RF1, SIGLEC1, SIRPA, SKIL, SLC16A10, SLC2A5, SLC43A2, SLC5A3, SLC8B1, SMAD6, SMC6, SNX9, SOD2, SPI1, SRGN, STAB1, STAT2, STX4, SULF2, SYTL3, TDO2, TIE1, TIPE3, TLR1, TLR4, TLR6, TLR8, TMBIM4, TMEM150B, TMEM71, TNFAIP2, TNFRSF12A, TNFSF13, TPK1, TRAF3IP3, TREM1, TREM2, TREML2, TYMP, TYROBP, UEVLD, UPB1, USP32, VASH1, VMP1, ZG16B, ZNF267
Column: 12864_2022_8612_MOESM2_ESM.xlsx-Table_S3_hits-Supplementary_Table_S3_Shortlisted_candidates_from_screening
Caption: sgRNAs. We, therefore, designed a set of gRNAs against the lymphocyte B surface marker CD**1**  Additional file 2: Supplementary Table S1. gRNA sequences. Supplementary Table S3. Shortlisted candidates from screening. Supplementary Table S4. RNA-Seq expression data of target genes during differentiation(in FPKMs). Supplementary Table S5. Oligos for pgRNA cloning in pDECKO_Cherry. Supplementary Table S6. Oligos for sgRNA cloning of CD19 in pDECKO_mCherry. Supplementary Table S7. List of cloned plasmids. Supplementary Table S8. Sequences of staggered Oligos Supplementary Table S9. Sequences of Illumina Oligos (barcode in brackets). Supplementary Table S10. Sequences of oligos for qRT-PCR. Supplementary TableS11. Oligos outside the CRISPR cut region

Genes (19): C1QB, CCNA1, CD68, CEACAM1, DMXL2, FURIN, GPRC5C, GSAP, ITPR1, JAK2, KLF4, MNDA, NFE2, SIRPA, SLC43A2, SMAD6, SRGN, TRAF3IP3, TREML2
Column: 12864_2022_8612_MOESM2_ESM.xlsx-Table_S3_hits-Unnamed_2

Genes (5): CEACAM1, FURIN, KLF4, NFE2, TREML2
Column: 12864_2022_8612_MOESM2_ESM.xlsx-Table_S3_hits-Unnamed_4

Genes (5): CEACAM21, FURIN, KLF4, NFE2, TREML2
Column: 12864_2022_8612_MOESM2_ESM.xlsx-Table_S4_RNA_seq-Unnamed_1

Paper: PMC9137126
